Gene lists read by software from the paper's tables and supplementary files (Rummagene). Names were converted to human gene symbols, whatever the organism studied; row order is not kept.

Genes (5): LGALS3, ACTA2, CNN1, CD68, MYH11
Column: 41392_2025_2196_MOESM1_ESM.docx-3-Gene

Genes (1173): NLK, ADAM33, SLC35B3, SIL1, CEP68, MTARC1, MRTFB, RFX2, A1BG, TIMP3, PRKACB, VPS13D, CLIC5, ECE2, GRHL1, TANC2, LRCH1, SCARF1, LIFR, CHN1, TMPRSS12, RASGRP3, PITX3, SNX10, HNRNPLL, MKS1, TRMT112, S100A9, SLC44A3, CDC27, LGALS3, RRM1, OLFM1, KLF6, DNAH8, INTS7, ZMYM3, RHEB, GPRIN2, PYY, TMEM65, NFKBIA, SLC19A1, TMED8, ARL11, ITGAX, NAV3, GNRH1, KIF13B, GDNF, RARRES1, POLL, KLF3, TATDN1, SELPLG, IL6, LYPD6B, STRN3, NEK7, ITPRID2, UBE3D, EIF3D, ZBTB38, SEC61B, DENND5B, AKTIP, RGS18, PDHX, ENPP2, PPP3CA, SPOCK2, MXI1, LRCH2, IGFALS, CNTF, MMACHC, SLC2A13, RAB11A, ZFAND5, RAD23B, FZD8, DUSP6, RAPGEF1, HIGD1A, ABHD15, AAR2, ABCA7, RAB11FIP2, FOS, MARCHF11, STK4, CYB5D1, ASTL, ESYT2, STAT5B, ARHGAP21, APOB, FER, JADE2, SLFNL1, MLANA, ZCCHC10, MPLKIP, IFIT1, LMO4, MEDAG, RYBP, TCF7L2, DIO2, SGSH, PDZRN3, ALG10, TPRA1, SIM2, AKAP11, CYYR1, TMEM260, TJP2, NEDD9, VAMP8, CEP135, ATP1B1, LDLR, GUCD1, TGFBR3, FBN1, THSD4, CIMIP5, SLC23A2, PCIF1, TRIM47, CLVS1, MIER2, ALDH18A1, VEGFC, VPS37B, PLA2G12B, TAOK2, AGPAT3, DDB1, SLC9A5, LPIN2, UNC5B, AOC3, OPTN, KLHDC10, TRAM1, TRIM37, SP8, TEX50, NDUFA12, ATP6V1G3, PDP1, CDH13, ZNF672, RGS1, ETNK1, TTC19, FAM76A, PYROXD2, GPSM2, ATP2B4, C17orf58, PBRM1, ARFIP1, SLC25A10, ZMIZ1, TMEM200B, PVALB, INO80D, ADK, LNX2, KIF14, SRPK1, MGAT5, KCTD13, CREB5, ZNF616, BRPF3, TSPAN4, RSPH14, PACRG, CD79B, ABCC1, CLDN10, VAMP4, IFT54, PLAU, CDH18, MUC13, PRKCA, EMC2, CERCAM, RPL24, ENAH, PSTPIP1, ANKRD13C, SCYL3, ITM2B, HDAC4, CHSY1, COL14A1, RNF19B, FBF1, GMCL1, FABP4, MAD1L1, MKRN2, CRYL1, TNFSF18, ENPP5, UNC13D, ARID5B, BAZ1A, KDM7A, TOP2A, AKAP7, CITED2, KSR1, CDC42BPA, MTDH, TVP23B, ITPR2, SERPINE2, ADAM11, DUS3L, TNRC6B, PEBP1, PGF, DNAJC9, SLC31A2, TLR5, PRUNE2, AMBRA1, TTK, AFTPH, TSPAN2, CALR3, CDK7, BNIP1, MGAT3, EEF1A1, CUL3, ZSWIM8, BAIAP2, LNX1, TTC27, TMEM161B, TNFSF11, KLF5, ANKRD54, ENY2, LCLAT1, HERC4, ZFAT, DHX40, LCOR, MOAP1, FOXK2, SNRPB, FURIN, KCNK12, C4orf51, GLI2, NR2C1, KIF18A, PTPRS, EMILIN2, CDK14, PTPRQ, EDEM2, SMIM18, AKT3, HEMK2, PPP1R26, PNKD, PACS1, KRT71, FAM161B, CEP85L, KIAA1614, CHAC1, LTC4S, AP1G2, DBH, RFX1, USP53, ERGIC1, CPNE8, RBM45, PFKFB3, DPYSL2, PRDM1, ADGRG3, PLCB1, SLC16A1, OSBP2, PNOC, CORO2B, RPL19, IZUMO4, ING4, COL18A1, SMYD3, FRMD4A, L3MBTL2, TRIB3, PRICKLE1, C4orf33, SFMBT2, MAGI1, EIF1AX, ADGRL3, ST3GAL3, BUD23, SIK2, GTF2F2, SYT2, SLC9A2, ABCD2, C3orf70, PAIP2B, NR2C2, WDR7, CYP26B1, REEP5, HHIPL2, ADCY9, CXCR4, GPD2, AFAP1, NOCT, KIF26B, GNPDA1, EPS8, PMEPA1, RPL31, NAV1, ITPK1, ERC2, PAPSS1, MMADHC, GATM, NMRAL1, CHST3, EMP2, ADAMTS6, SMAD6, TLE3, SEC61G, EYA3, ZMYND11, PDE7A, CCDC121, DVL3, ZFC3H1, ATG13, VPS39, SMPX, TNS1, DKK2, PSPC1, SKP2, IDO2, PSAPL1, CYTH3, C19orf47, OLFML2A, PRLHR, KATNA1, TEX44, IYD, HLA-F, PLD4, RPS21, KIAA0319, DCAF13, AARS2, UTRN, DUSP7, ARL4C, MARCHF3, ZFAND3, TANGO6, C5orf15, BID, RNF19A, USP22, ZMYM2, RANBP3L, XDH, GSK3B, IWS1, DNAAF11, FBXO7, SPACA4, PIWIL2, SRPRA, TRIM71, SPOPL, PFDN4, PER2, ZFPM2, MAGI3, GSTM4, PCBP4, FRMD6, EGFLAM, NINJ2, RASA2, PLK2, SUSD4, RNF121, PPP2R1A, RSPH9, MIPOL1, ASF1A, NUCKS1, NCAPH, CDK11A, UBE2T, CWC27, EHD4, ULBP1, FGF7, SH3BP5, RHOBTB1, TRPM6, ASIP, MBLAC2, MBNL1, BTBD3, PRRX1, MGST2, MAT2B, MGARP, STYXL2, OAZ2, MRPL42, ZSWIM7, COMMD7, POPDC1, WDHD1, ADCY7, MYF6, LMX1B, KITLG, BACH2, VWA8, GINM1, SHLD1, DHRS9, BBX, CHCT1, IGSF23, GPAM, LASP1, LIPG, CCDC167, DPYD, PTPN2, SLC25A17, AGTPBP1, MYC, TGFBR1, CCND1, CDC42SE2, RPIA, SND1, GPR65, BTBD18, GALNT11, CHRM4, PPM1E, GNB1L, DIS3L2, CDC6, HMGXB3, TIAM2, MIER3, MEMO1, NFE2, GPR155, NIN, COX20, CAMK2D, RUNX3, RAPH1, TSPAN11, AGO3, ABCC4, SETD2, CYP1B1, CCDC3, FNDC3A, COL4A6, FAABTP, WNT11, NOM1, CHD5, TRAM2, NIT2, DCLK1, C4orf36, COPS8, ABCC12, SSTR4, CD200R1L, VPS54, AATF, SPARC, SLC26A4, CHD7, CRHR1, TBL1XR1, SMAD3, DEDD, C9orf85, CDCA7, ABCC5, CHD2, AKAP1, HECA, PELI2, CCDC63, CCR7, PTGFR, GSE1, WDR59, VPS13B, VTI1A, TMEM94, DTWD1, GTF2A1L, HSD17B12, CPE, STPG4, FUT8, TSPAN6, SLC36A3, PLA2G4A, DHRS7, HOXC4, ATP5PO, NEK2, AKR1E2, DHX16, DAGLA, UBXN7, CLN8, GDAP2, LHX8, P4HA2, RGS3, TIPRL, PIGP, NABP1, LRGUK, HAVCR2, DNAH7, LEMD3, DVL1, TMEM252, IL33R, CATSPERB, SELP, AMFR, TMEM9, NSMCE2, TNPO2, PIGL, DLGAP2, MRPL45, RFX4, DTL, TBR1, ANGPT1, RERE, DOCK9, INPP5D, AZIN2, CFAP70, RANBP10, CLUH, TARS1, OXT, ENGASE, DDX51, PCBP3, B4GALT5, TBCA, TMPO, FMN1, PTEN, NANS, FAM241A, SACK1A, SLC39A4, SNX27, KIF11, SYT12, EXOC6, RCBTB2, PHF20, CSMD3, NUAK2, CNOT7, CYRIB, PRL, TSTD2, FADS1, RDH11, DSCAM, NDUFS6, RTF2, PTPRM, TTBK2, LRRN3, HIF1AN, IFFO2, EIF1B, POC1B, RAD9B, MARS2, FGGY, NEK6, CFDP1, NOD1, BCOR, ANKRD55, TGFB1I1, FERMT3, ZNF395, FBXO34, EDNRA, ST7, NOPCHAP1, ZNF706, JAG1, LBH, ARIH2, GHDC, DNAJC17, ST6GAL1, WWTR1, SERGEF, KIRREL1, WASF1, TSPAN18, AOX1, ETV4, CNIH3, RASSF8, NCS1, DAAM1, BCAT1, NAA30, RPA1, PRKAR1B, MOCS2, GHR, RAB11FIP3, OLFML2B, SIRT1, THY1, ATXN7L1, NOL10, DNMT3L, MBP, HMCN2, TANK, ADRA2A, NF1, NT5E, TPRG1, ALPK2, MAPKAPK2, TACC1, ACE, NFYA, TTLL1, NHLRC2, TYW2, THSD7A, CYP46A1, NELL2, RASSF6, LIMD1, MAPDA, KHSRP, NUP153, ATP2B2, IGSF3, WFIKKN2, POLR2B, RPRD2, E2F7, CHST12, TRAK1, OR8I2, BRPF1, DNAJC11, SH2D2A, ATG16L2, TRPM7, SYT6, NSMCE1, DTNA, IPO5, DDX3X, GASK1B, TBCC, EIF3H, UXS1, MFAP3L, SYT17, STARD9, MPC2, SLC12A6, FASLG, PTPRA, ZZZ3, PAWR, CUBN, RBMS1, SUSD6, PTPN6, ARHGAP44, DNM3, ARHGAP18, CELSR1, RABAC1, MTBP, ZNF830, KIF16B, COL4A1, GOLGA3, RGS2, ZNF217, DNTTIP2, VDAC1, RORB, EPHA3, ASH1L, PGRMC2, TMEM60, PSD2, GNPNAT1, COL12A1, LARGE1, GRM4, COX7A2L, FDPS, ERCC8, RASGEF1A, MROH9, LRIG3, SNTB1, HAL, LPAR3, LPAR6, ZFP36L2, PELP1, NEFL, MSRA, CNIH2, MYO1C, G2E3, PIP4K2A, VAV3, FUBP1, AKAP13, TAF7L, BAHD1, NPPC, NPNT, IFI16, SLC26A9, CDC37L1, HMBOX1, ARFGAP2, STARD13, SLC12A3, YBEY, TAFA5, SLC30A1, MYOF, ATRNL1, RAB3GAP1, ASB7, ZDHHC7, LHPP, HIVEP1, PALLD, LITAF, EXOSC8, PKP1, PCDHGC5, AHR, CAPN13, EXD2, NRBF2, NFKB1, HEXIM2, SECISBP2L, ASPN, HS1BP3, ZEB1, JCAD, ATP2C1, DMRT1, NDE1, ABCA4, MAPK7, POLR3C, SLC5A11, TMED10, ARFGEF1, XTBD1, MED30, JPT2, CD44, SHISA5, PSMB7, MAP3K20, RADIL, TTR, NR3C1, GALNT15, LARP6, IL6ST, GARNL3, BIN1, PRKCD, DENND2C, ADAM23, PALD1, DPT, MAFA, MCUB, CAMK1D, FCHSD2, TRPS1, DENND1B, GNAZ, PHAF1, S1PR1, DEF6, HIVEP2, HBEGF, NQO2, ZNF746, USP43, CDH24, SLX4, KRTAP4-3, MPPE1, ASXL1, CCDC40, SUCLG2, GCNT4, ARHGAP12, SMG7, DR1, CNN3, ZHX2, KCNV2, TSPAN9, SMIM14, SAMD4A, SWAP70, ZPLD1, ZNHIT6, CCDC6, RUNX2, GARIN4, SS18, RNF220, IL13RA1, INO80E, SEMA5A, IL6R, IFNAR1, PURA, MICOS10, LRRC28, EZR, UGT1A6, LHFPL2, SSR2, RPAP3, PTPN3, TRIO, CCNY, LMAN2L, AKAP6, GSAP, MITF, ASPH, TRPM8, TRUB1, XIRP1, SLC44A1, LYSMD4, SUCLA2, CALCRL, KLF7, MSN, SVIL, OTUD7B, SEMA4B, LAPTM4B, BAG2, AHCY, P2RX7, METTL16, FBXW11, EFR3A, CCAR1, FARP1, RAF1, ATP5F1C, VCPKMT, TSC22D1, PDE5A, CLCN3, SLC25A16, TCF4, BCL9, LDLRAD4, MYO10, APOA2, GID4, PKP4, SOX7, SGMS1, NUMB, TFCP2L1, WDR26, FYCO1, RMC1, RTP1, RNPEP, NAA20, CCDC88A, HSD17B7, TNC, OR4D11, MTSS2, OR9A4, ADAMTS10, DDX50, MAP6, CABP2, KIAA1191, ATP12A, PFKM, LENG1, LRRFIP1, CFAP184, POLR3G, NEDD4L, MYBL1, KLC1, SPINK7, MAX, PRDX1, IGFBP5, ATP10A, PUS1, GNG8, DUSP12, PEX6, AOPEP, EXOC6B, NRF1, SUMO2, RS1, HHAT, SNX29, OXSR1, MARCHF8, USP16, TRIB2, FBLIM1, NFAM1, SARDH, CTSK, ADGRL4, GCH1, RBCK1, SOCS2, CDK20, TMEM160, SSPN, LIF, AAK1, KCTD3, SAMD3, AKNAD1, LIN7C, TET1, NUBPL, RAPGEF6, MED13, REPS1, ZRANB3, PEBP4, CSE1L, TSC22D3, KRT40, KDM2A, ZBTB34, LRP11, ANKRD13A, BPNT2, MR1, CLIC4, TUBA1C, FAM53B, GALK2, TPD52L1, SMOX, TLK2, KMT2E, TPH2, EGFR, FEM1B, GRK2, PARD3, MEIOC, ABLIM1, ALG14, DNAH5, NECTIN1, SIX4, OLFML3, MARCHF4, VTA1, PABPC1, POLQ, ANK1, C1orf198, IDH2, OSBPL3, RPL23, MPRIP, INSL3, ANXA11, PCGF5, PAK1, UPF2, HAND1, ALOX5AP, TMEM135, EXT1, CABCOCO1, MCM4, CREG2, RUFY1, DIP2B, CNTD1, FOXM1, SSR3, LRP10, MREG, TBC1D5, EGLN3, PTPRJ, SNUPN, LRRC10B, SETDB1, TTC39B, LMO7, ZNF106, ARHGEF19, PDLIM5, C1D, SRP9, ACTA1, RCAN2, PLXDC1, LTBP1, DLAT, CANX, PSEN2, MAPT, CACNA1H, GRAMD2A, KALRN, MIDEAS, ZEB2, KIFC3, NDRG1, PEX3, RAC2, RSU1, CRABP1, SEL1L, EXTL3, CCDC80, PSAT1, POLR1D, NCOA4, SLC22A16, CFAP54, LRIG1, FHOD3, HHEX, SLC4A9, SLC38A2, TEX2, LPP, DCAF15, RMP64, SCG5, TBC1D15, YPEL5, RIC8B, LSM12, KCNH3, DLL4, SP9, FLRT2, ASAH2, STK24, SPPL3, HNRNPF, ZFHX3, MAGOH, MAP4K4, AXIN1, GLMP, NIPBL, BBOX1, RAB36, EEA1, FAM180A, WDR75, UBR4, YJU2B, LYST, MTHFD1L, RXRA, CORO6, MYO1B, APH1B, TEC, STARD3NL, SHC4, BRINP3, DMRTB1, NRAS, AHCTF1, CEP83, FECH, PRDM4, NGF, SYBU, ZCCHC4, TAS2R38, BIRC6, SORBS2, GBE1, KCNS1, ZFR, PDGFC, RAB3D, CNNM2, GCM1, SHFL, KIF21A, KATNAL1
Column: 41392_2025_2196_MOESM2_ESM.xls-Sheet0-Unnamed_0

Paper: PMC11962150
